Paper: PMC9201281
Gene lists read by software from the paper's tables and supplementary files (Rummagene). Names were converted to human gene symbols, whatever the organism studied; row order is not kept.

Column: fgene-13-882519.nxml--Gene
Caption: showed that 15 TNFα-derived genes displayed significant associations with GC prognosis (p < 0.05; **Table 1**)  Univariate Cox regression models identify prognostic TNFα-derived genesGPNMBAKR1B1CPVLNPC2CSF1RMS4A6ALHFPL2CD163SRGNFCGR2AADAM28CTSLSTAB1CD14TPP1
Genes (15): AKR1B1, ADAM28, NPC2, CD14, STAB1, CTSL, SRGN, CD163, GPNMB, FCGR2A, CSF1R, CPVL, TPP1, LHFPL2, MS4A6A

Column: Table1.XLSX-Sheet1-Name
Caption: Click here for additional data file
Genes (80): CSF1R, HLA-DRB1, ASAH1, GPNMB, CYBB, CD163, CD4, FCGR2A, FCGR3A, LITAF, ACP5, CIITA, GM2A, GPX1, SLC6A8, LHFPL2, ADAM28, MAFB, PTAFR, SUCNR1, C1QB, PLD3, CPVL, MMP12, AKR1B1, STAB1, ATP6V1B2, LGMN, HLA-DPA1, LIPA, CTSL, MMP9, IRF8, HLA-DPB1, CD74, C1QA, VCAM1, MGAT1, SLCO2B1, CD14, CCL18, TNFRSF1B, CCL5, TNFAIP3, SCPEP1, HLA-DRB5, MS4A6A, SAMHD1, MPO, CSF1, TYROBP, PSAP, TCEA3, SRGN, PREX1, HLA-DMB, FCER1G, IFI16, MAN2B1, IL2RB, HLA-DRA, SLC15A3, LCP2, B2M, PPT1, HLA-DOA, NPC2, IL2RG, ELANE, C1QC, HLA-DQB1, TPP1, TRIM22, SH2B3, HLA-DMA, GABRP, CD38, ADA2, CTSS, CD7
